Paper: PMC8252845 (part 39 of 57)
Gene lists read by software from the paper's tables and supplementary files (Rummagene). Names were converted to human gene symbols, whatever the organism studied; row order is not kept.

Column: mmc5.xlsx-TotalGO-Unnamed_354
Caption: Multimedia component 5
Genes (183): ESRRA, CLU, BRCA2, RBL1, IKBKE, IL6, SEC24D, PTEN, SYK, ULK1, ARFIP1, SREBF1, SNX6, ROBO1, SETDB1, SLIT3, CTNNB1, UHRF1, REST, DAPK3, HOMEZ, SFPQ, MITF, PCNA, HNRNPK, DHFR, GJA1, NTRK3, IFNB1, RFX6, STAT5A, PPP2R2A, P4HB, RPL11, SPRED1, DDIT4, ERBB4, HRAS, PTPN2, NR1I2, JUNB, GPR85, CCNA2, MAP3K5, H2AX, SRR, MMP9, CDK1, ZNF28, ILK, MUC1, IGF2BP1, SLC7A6, CTNNBIP1, PKNOX1, RNF2, NKX3-1, ABCC1, FAF1, RAB12, TNKS2, HMGB2, NR4A2, NPAS3, POLR1H, MEF2A, FOXO1, HIF3A, TP53INP1, OTUB1, E2F5, LGALS9, CA2, ENG, BNIP3, INPP5F, IL10, SIRT6, ZNF652, NR4A3, HLA-G, SAP30L, PPIB, SPRED2, PSAP, ROCK1, IL34, PDE7A, SLC6A3, GPS1, HDAC6, APOA5, MYL9, PLAG1, TSEN15, BRPF3, TNFSF11, HTR1B, TIMP3, IGFBP3, WWC1, PRDX3, MAP3K12, MRPL18, PDHA1, PRP4K, THRB, GSK3B, CEBPB, ELN, SLC26A3, TFAM, MT1M, ERN1, BNIP3L, PLK1, NRP2, WT1, SERPINB9, SIRT7, CARD11, XIAP, TRIM24, HAS2, SCAI, CYP2C8, KLF13, S1PR1, HMGB1, MEF2C, PAK4, NOD2, MMP3, DAB2, IRF5, ATG4B, SMAD1, TP73, CDK6, TLR3, PSIP1, SIVA1, SRSF11, SNAI2, PRKCZ, MTHFR, FZD6, HIF1AN, PADI2, ARNT, CDK16, TFAP2A, TBC1D8B, TRIM8, FBN1, PAX3, FUT8, JAK2, TP53, IRF2, S100A9, SPHK1, ERCC2, FOXE1, DVL1, MECP2, MTA1, PIAS3, HUWE1, LGR4, DYRK1A, ICOSLG, CDKN1C, NCOA1, BTRC, TET1, MGMT, ACTB, TBXA2R, ARF4, UBE2I, CAPRIN1, AURKB

Column: mmc5.xlsx-TotalGO-Unnamed_355
Caption: Multimedia component 5
Genes (181): COL1A2, SNAI2, ANK3, PLK1, PIK3CG, RPS6KA4, BTG2, MAPK9, CD24, NCOA3, SIRT6, RET, PRKAA1, GDNF, IRF5, SEMA4D, ANG, WNK1, TNF, RAD21, CARM1, MTFP1, SERPINI1, GSK3B, STAT1, ZFP36, SMAD1, TRAK1, TBXT, KLK6, ARIH2, SOCS1, FUT4, PLAG1, PTK2B, PGR, HSPA1B, BCL6, MAP2K1, STOML2, ECM1, METTL3, CD44, CERS2, CEBPB, CKB, CDC25A, MDM4, CENPF, JUN, KSR1, HIF1AN, RBL1, CHUK, FLOT2, MTDH, HLA-G, ACTB, FASLG, TGFBR2, DYRK1A, MEF2C, UCP2, PIK3CD, TFAP2A, PTPN2, TP73, LEFTY2, STAT6, ARHGEF19, MICA, MTOR, PTPN11, APOA5, CISH, ID1, ADAM12, FKBP1B, RHOC, AGO1, SKI, ABL1, COL4A2, GRB2, NKX3-1, DNM1L, BMP6, MTAP, SIRPA, TRADD, DICER1, PTTG1, DDIT4, NTF3, BMP2, SHANK2, AURKB, ATF4, LGALS9, ANLN, PPARA, PRKDC, MAPK8, COPS5, GATA3, TXNIP, CADM1, TCF7, SFRP2, DR1, CREB5, E2F1, CBX4, ATF3, STK11, TRIM8, CXCL10, FOXM1, CARD11, PHF14, AIP, PTP4A3, HOMEZ, UBE2N, XRCC5, IFNB1, CDK1, GADD45A, RFX6, JAK2, TAX1BP1, PCGF2, PAX6, SMARCA4, PTEN, MAD2L1, NCKAP1, FKBP5, CYP2C19, INSIG1, KLF13, HDAC8, TLE4, PCNA, CSNK1A1, MXI1, LIMK1, DDR1, NCAM1, MT-CO2, CARD10, AKT2, CXCR4, TGIF2, CYBB, RAD50, SELE, FGB, TLR7, EGLN1, LDHA, NSD3, NFATC3, S100B, BCL7A, TSPYL2, PSIP1, CRTC1, WWP1, NPEPL1, RAC1, BMPR2, CAMK2D, ERCC2, NCOA1, BRPF3, E2F5, HTR2C, ANXA2, IRF9, ZBTB4

Column: mmc5.xlsx-TotalGO-Unnamed_356
Caption: Multimedia component 5
Genes (178): HNF4A, PTP4A3, MEF2A, HPGD, RAC1, GRM7, FOXC1, PDHA1, SKP2, PPARA, STOML2, MEN1, BAX, BMPR1A, HIF3A, SAP30L, CISH, GATA3, GPD1, ARF4, SPRED1, CALCR, RARB, PDCD10, MMP14, LDHA, MAP2K1, TICAM2, BDNF, TAF10, KDM5B, AXIN2, LGR4, BRMS1, COPS5, ATG5, HNRNPA1, BMI1, FZD5, PRKAA1, ERBB2, TWF1, MRE11, BRD7, ANG, HMGA2, FZD7, DUSP10, SOCS4, TTF1, CHUK, LIN28B, KLF4, CXCL12, DVL1, BNIP3L, CCN1, TGIF2, IL6, CPEB3, PAK2, RUNX2, FBN2, CDC42, TLR7, CCNL1, BRCA2, TRIM24, HNRNPU, STAT6, CADM1, NKX3-1, SPP1, SIVA1, EN2, STK11, KCNH1, DLC1, SKI, NLN, ZNF561, EDN1, FOXO1, PTK2B, NR1H4, SREBF1, CXCL10, PTPN1, DKK1, BMP2, RBAK, RAD21, NCOA3, PTPN14, MAPK8, ILF2, TNK2, NPTX1, RNF43, IGFBP3, FKBP1B, CPEB1, SRCIN1, PGR, FUT8, ZNF254, WWC1, S100A9, LEFTY2, ZEB1, IARS1, SOX5, WT1, HOXB3, MTDH, BMP7, HOMEZ, CDKN1A, POU2F1, PAM, MET, ACSL4, TNF, MEF2D, HDAC2, ILK, PTK2, BUB1, PATZ1, TF, RAN, FGFR2, MPL, SERPINB9, ILF3, PSMG1, IRF9, RUNX3, AKT2, SPHK1, SNX19, RUNX1, JARID2, HMGB1, KMT5A, TET1, ANXA1, ARHGAP12, TFRC, RAD23B, TNFAIP3, HK2, TFEB, IRF7, FBN1, SNCA, DHFR, FOXP3, ATF4, KLF13, CARM1, CREB5, NPNT, SYK, MAP3K1, CCL5, RFX6, PTPN11, FMR1, SH3BGRL, PAX3, PDCD4, MAP3K12, EYA1, MYCN, CIT, CRTC1, LCOR

Column: mmc5.xlsx-TotalGO-Unnamed_357
Caption: Multimedia component 5
Genes (180): SIRT6, KDM2B, NR4A3, CACNA1C, EN2, ESR1, SECISBP2, PIK3C2A, YBX1, SERPINB9, SPDEF, E2F6, TACC3, NFKBIB, BIRC5, RFX6, TP53BP2, PPIB, MEF2C, TCF21, HMGA1, RASA1, RAD51, ROCK1, ZNF217, IGF2, SRC, FOXO3, CDKN1C, IFNB1, RECK, NEO1, IL6, RAN, PDIA3, BACH1, TLR4, MAP3K12, SMN1, RBL1, MUC1, MTOR, CCR6, SMAD4, CCN1, DKK1, CIT, ERBIN, FGFR3, CARM1, QKI, EDN1, BMP1, TAB2, TNKS2, PMEPA1, PRKCE, BRCA2, PKN2, TCL1A, LEFTY1, PDLIM7, SMURF1, COPS5, GATA3, NFYC, PAX3, MMP3, MAP2K7, ADAMTS6, MAGI2, TFAP2A, DEK, HIF1AN, PBRM1, EIF3A, NOD2, SMAD5, IFNAR1, TGFB2, AXIN2, AR, CTNNB1, BMP7, EIF4G1, MARCKS, PTPRF, BCL2L1, ALDH5A1, TMEM64, LGALS9, CD44, ESRRA, TNFRSF11A, RBAK, PROX1, RASSF1, SATB1, STAT5B, VEGFA, MMP16, BMPR1A, GRB2, CREB5, PDGFB, TNFSF13B, IGF1, ING4, IFI27, AURKB, RERE, DVL1, PTCH1, MAP2K1, PER1, HOXA1, G3BP2, ARIH2, HDAC6, YWHAZ, ZEB2, CEMIP2, TNFRSF10B, PTK2, SND1, DOCK1, TRAF6, FGG, HIPK3, FGB, MYLK, BCL2L11, RCAN1, FOXC1, MTAP, CLOCK, FLOT1, AMFR, TBK1, MMP14, SIRT7, MMP9, SLC34A2, POU4F2, SETDB1, SIAH1, SNCA, E2F1, RAD23B, MAP3K9, BID, KDM3A, CDC40, NFIA, RICTOR, NOS3, IGFBP3, PIK3CG, IRF4, FBN1, CHD4, NR0B1, HSPA8, SLC26A3, ATF4, PGR, RARB, COL1A2, PTX3, CDK1, MAP2K3, MYBL1, NTRK3, RPIA, IRF7, NR3C2, FGFR2, TNF, RORC, CDKN2A

Column: mmc5.xlsx-TotalGO-Unnamed_358
Caption: Multimedia component 5
Genes (179): CRKL, TERT, BRCA1, CADM1, PRDX6, CD274, CREBZF, KBTBD2, HNRNPD, YWHAZ, DAPK3, E2F2, KCMF1, PTPN1, DTL, CCDC88A, YAP1, LGALS9, CARM1, SIX2, NOD2, TIAM1, WWC1, MAP3K9, PPP1CC, JAK2, EIF4G1, RHOA, GNAI2, AGPAT2, VLDLR, PROX1, FOXP1, MACC1, PRKAA1, TRADD, FOXO1, DOCK3, DEK, SATB2, NRP2, NKX3-1, NEO1, MAP3K7, PA2G4, PTCH1, MYLIP, CAMK2G, MYO10, RCAN1, STAT1, NSD3, FKBP1B, NR0B1, TXNIP, SFPQ, SOCS3, SPDEF, FXN, WDR37, GREM1, NEDD4L, SKI, LGR4, PRKCE, ABL1, CLU, IFNB1, ABCA1, CCN2, DEFB1, ITGB1, XRCC5, PCNA, JUN, BCL10, SERPINH1, KDM2A, NCOA1, RARB, CERS2, KDM2B, TJP1, BCL2, CXCL5, DPYSL2, DACT3, NFIB, RHOB, FOXN3, TLR3, CACNB3, PDHA1, CYLD, HADHB, MYB, CYP11B2, NF1, NR2E1, EDN1, SOD1, GLI3, FBXO8, PSIP1, RAX, HRAS, DNMT1, IGFBP3, UBE2C, SLITRK1, DOCK5, BUB1, IRF7, CKB, TGIF2, TFF1, KDM3A, DIO1, TLR7, FOXO3, CCL5, MAP3K12, AKT1, ARHGAP26, PSME3, PRKAR1A, PURA, PLK1, ZNF28, MAF, FOS, NR4A2, HOXA10, RHOBTB1, CCN1, RUNX1, GABARAPL1, FASTK, POMC, KLK6, SPIN1, COPS5, MTDH, HMGA1, SEC24D, TNFRSF12A, SMARCD1, RERE, MEN1, BMP7, FLOT1, PTP4A1, ARHGEF2, SH3PXD2A, ALCAM, NR3C2, BDNF, DKK1, HMGB1, CYP7A1, CENPF, LIN28A, ATG4A, SEL1L, TLR4, RET, TFRC, CTHRC1, IGF1, PPARA, SMAD3, SGPL1, STAT5A, ANXA2, SNAI2, ETS1, RNF2, NEFL, STMN1

Column: mmc5.xlsx-TotalGO-Unnamed_359
Caption: Multimedia component 5
Genes (178): MYCBP, ETS1, BNIP3L, TAF10, PSMG1, PPM1A, YAP1, TNK2, FOXQ1, HPSE, GNA13, TRPS1, TSEN15, ENG, SFPQ, SAPCD2, STAT5A, E2F5, FOSL1, DTL, SDC1, SLC33A1, SMAD3, CCR1, NKX3-1, SHC1, JUN, CDK1, ITGB3, MEIS1, ARF4, CYP11B2, TERT, AKT1, ATG16L1, IL12A, CREBZF, S100B, FBXW7, RDX, KDM3A, SMN1, HDGF, E2F1, RXRA, BRD7, INSIG1, CARD11, IRF7, AXL, PRDX3, NOD2, TLR4, PRKAA1, SPRY2, CHD9, FZD3, ITPR1, NOS3, KLF12, GATA3, DMD, SEMA4D, RHOBTB1, KBTBD2, PRKD1, PODXL, BTK, OTUD7B, FOXO1, PPP1R10, CDK2, KLHL5, PBX2, CCDC88A, DAB2, TIMP3, STAT6, WDR37, TRADD, RORC, MALT1, POMC, AXIN2, FGFR1, MCL1, ERBB4, COL5A1, ID1, SOD3, TCF4, PTP4A1, RAB27A, PA2G4, IRF5, SIAH1, RAC1, TCF7, ANXA1, GFRA3, FAF1, RHOA, PSIP1, TERF1, TNFSF13, PRP4K, GSTP1, ARNT, FGA, FOXO4, CPEB2, IL13, MTPN, ABL1, WNK1, ARID2, UHRF1, PDGFB, GREM1, ZIC3, UBE2I, ZEB1, SETD2, RNASEL, ITGB1, TYMS, HNRNPA1, NF1, MAP3K9, ETS2, SLC6A3, MUC1, PURA, TNKS2, FADD, FOXC1, CHD4, NFATC3, ZNF652, JAK2, MTAP, RAD23B, ARHGEF2, UBR5, TET3, SLITRK1, SPDEF, EPHA2, HDAC9, TPM1, PRKDC, SH3GL2, BCL11A, IL6, TNFRSF12A, JAZF1, SYNCRIP, SATB2, MAGI2, SNCA, ANK3, SIRT6, TFAP2A, PER1, RUNX2, YBX1, MEN1, TRAF6, IRF4, TICAM2, KCNH1, KDM5B, PCNA, EIF4G1, MEF2A, ITGA5, WT1, TOPORS

Column: mmc5.xlsx-TotalGO-Unnamed_360
Caption: Multimedia component 5
Genes (183): IGFBP3, PDGFB, PDIA3, KDM3A, CRKL, IRF5, MN1, GDF5, ERBB3, FLI1, PRKDC, DMD, SDC4, MAGI2, GNA13, FGFR2, MYCN, FHIT, LATS2, EDN1, ARHGEF19, ADAR, SMAD4, PRKCZ, PRKD1, AGO1, YWHAG, MYC, TACSTD2, E2F2, POLE3, DAXX, TP53BP2, SIRT6, TRAF3, HIF3A, HOMEZ, FOSL1, ATG4B, SOX7, EGFR, IL12A, RAB5B, KLF15, FAF1, JUNB, ALDH5A1, WWC1, CTHRC1, ARIH2, NR5A2, KDM4A, PTGER4, COL4A2, GLI3, MTOR, BCL7A, ANGPTL4, CREB1, MYCBP, PRDX3, CYP19A1, TRADD, MMP3, CLTC, TBXT, MYLIP, CDKN2B, DEFB4B, ACKR3, IL6, MDM4, RUNX1, MARF1, TFAP2A, NTRK3, ZFPM2, MAMDC2, TNFSF11, MTA1, BAX, BCL11A, FOXE1, WNK1, MTDH, MAF, PTK2B, ZNF217, TCF7L1, AXIN2, TET3, RERE, PSIP1, CXCR4, CYP7B1, RASAL2, CDX2, NKX3-1, ICOSLG, MTPN, WNT3A, CTNNBIP1, PAM, CXCL12, TNK2, SLC26A3, XRCC5, PHLPP2, TAB2, ADAMTS9, SLIT3, MAGEA2, PIM3, PRKACB, ITGA6, MAP2K3, CXCR2, GPNMB, NR1I2, TTK, ACTG1, FOXP3, H2AX, ERN1, HOXA9, JAK1, BRCA2, ZFP36, PRKCD, SOX5, ZFYVE9, FOXG1, METTL3, HELLS, YOD1, MAOA, HOXD8, IFIT2, RASSF2, MED13, MAPK9, TNFRSF12A, EPHA2, IRF9, LIN28A, BMPR1B, SMAD3, PDGFA, LEFTY1, AKT1, CSF1, CHRM1, PRDM1, SHC1, ANXA1, RGS5, BCL2L11, CD274, HMGA2, FUT4, GATA3, CEMIP2, MAP3K1, PTEN, BNIP3L, MTFP1, VLDLR, SREBF1, TRIM68, VEGFA, PRP4K, MT-CO2, NR3C2, TLR7, WNT1, FOXC1, SEMA4D, AURKB, RASSF1, NFATC3, CASP8, FASTK, CENPF

Column: mmc5.xlsx-TotalGO-Unnamed_361
Caption: Multimedia component 5
Genes (179): UBE2N, CTHRC1, PATZ1, PRKAA1, NCSTN, VEGFC, SLITRK1, PSAP, PROS1, YWHAZ, WWP1, TRIM68, ANP32A, CDKN2A, STAT1, JUNB, BIRC5, GDF5, CCRL2, PPARG, PAX6, GJA1, NOD2, RPL11, MEF2A, PTPN14, IL6R, UBA7, PPM1A, RHOB, CDK8, PTK2B, RAB5A, TAP1, HMGB1, TRIM11, PKIA, CYP19A1, GPM6B, ESR2, STAT5B, SMARCA4, SLC34A2, COPS8, CDK16, PPIB, YES1, BMP2, DAXX, PRKCB, NTRK3, CASP8, CDC25A, PICALM, IDH1, ZNF611, CYP7B1, MGMT, PRKD1, SRR, MYC, DICER1, SMAD4, FOXC1, FBXO31, CREB5, CLU, MEF2C, NFIB, HNRNPK, ATR, ITGA11, TAB2, TCF12, ILF2, SUFU, ATG9A, RAD52, CXCL8, ATG12, JAK2, MMP9, SPHK1, JARID2, CIT, NEDD9, NRF1, MEF2D, NPAS3, TP53BP2, CACNB2, RET, FUT4, PTCH1, HIF1A, ANK2, SERPINB9, KLF12, RPS6KA4, IL25, FGA, TFEB, MYD88, TP73, TSPYL2, NKX3-1, SIAH1, CREB1, ESR1, LCORL, GAS1, SELE, FXN, SPRY2, IRF7, TOPORS, ROCK1, IGF1, POU4F2, NR1H3, ITGA6, NSD3, HMGB2, RB1, RUNX1, DYRK2, RELA, CAV1, FOXO4, ILK, NTRK2, TGM2, AGO4, FOXG1, CCDC88A, PIEZO1, SMN1, MED13, SATB1, TRIM71, CD274, XIAP, RBFOX2, SIRT6, MTA1, TCF4, PTGS2, METTL3, EGLN1, FOXO1, PA2G4, NR1H4, SMURF1, STK4, MTDH, WDR37, MYLK, CHD4, BRCA2, PTPN1, TF, RORC, PEA15, FOS, BMPR2, FOXP1, VLDLR, SAP30L, ANG, BMP7, PRDX3, HMGA2, PHLPP2, SHC1, BBC3, SNCA, HIVEP2, CASP7, UBE2A

Column: mmc5.xlsx-TotalGO-Unnamed_362
Caption: Multimedia component 5
Genes (170): NCKAP1, PTGER4, ERN1, DYRK2, APP, HDAC6, MAP3K7, MBNL2, ZNF561, E2F1, SPRY2, ZNF254, MEF2A, ILF3, HMGA1, HTR2C, TJP1, CD8A, ACTR2, SPRED1, IRF4, VLDLR, RPL11, CAMK2D, TSPAN14, COPS5, SNCA, HMGCR, PPM1A, TLE4, PPP1CC, FXN, NOD2, RPS7, HRAS, CDK1, PDE4B, CACNA1C, NFATC3, SMAD4, SREBF1, HIF1A, TNK2, HDAC9, IFNB1, ARNT, MET, ITPR1, NOTCH1, UBE2A, BMPR2, PTEN, SGPP2, PPM1D, CTNND1, PLK1, FSCN1, CHEK1, BRCA1, IRAK1, ARHGEF2, NCAM1, TGFBR2, TP53BP2, CCR6, ZEB1, GLI3, ADAM9, ITGB3, IARS1, YES1, PIM1, BCL6, TFAP2A, MYLIP, DLL1, ARHGAP19, S1PR1, PTHLH, RNF2, ITGB1, BCAR1, PAK2, NFIB, TNFAIP3, BCL11A, PIK3CG, RAD21, CXCL8, GPD1, NCOA3, RELA, MAP2K7, MECP2, DAXX, IRF7, MAD2L1, HNRNPU, PTGS2, METTL3, BMAL1, CDKN1C, PTPN11, KLF4, EPHA2, LOXL2, ABL1, ARHGAP5, JAK2, RPS6KA4, ITGA5, COPS8, MEIS1, SETDB1, PURA, IKBKE, ARL6IP5, ARID1A, SETD2, CACNB3, WT1, PROX1, DRD1, FOXC1, TCF4, CXCL2, CARD11, CCND3, TRIM8, RUNX3, NRP2, MTA1, SUZ12, RAD51, CDC25A, ITGA11, GRB2, EFNA3, GPC3, CASP8AP2, ILK, DNMT3B, FADD, IFNGR1, SKI, PDGFA, QKI, COL10A1, LATS2, HSPA4, HDAC2, ATF4, RERE, ERBB4, PSIP1, IL17A, MAPK7, PICALM, HIF3A, ROS1, REL, DVL1, RET, HMGA2, IDH1, NPNT, GPR137B, FUT8, SFPQ, CDKN2A

Column: mmc5.xlsx-TotalGO-Unnamed_363
Caption: Multimedia component 5
Genes (180): VAMP2, ATG9A, BECN1, HSD17B1, ITGB1, FOXM1, ROBO1, E2F2, DUSP10, AGTR1, TNIP2, CCNA2, TP53BP2, ACSL4, TP73, MEN1, WNT7A, DLC1, MPL, HAS2, SMARCA4, TLR7, GREM1, DNMT1, HNRNPA1, RAX, PCGF2, PMEPA1, AXL, ETS1, FBXW7, ATF6, PPM1D, CEBPB, ETV1, TYMS, LATS2, PAK4, CTNND1, BCL11A, NTRK3, NFIB, SSRP1, XRCC2, LGR4, PER1, WWP1, NEFL, IRF2, ZNRF3, DOCK4, BRCA2, PDLIM7, KDM4A, HSPA8, SOX7, SOD3, SRR, TCF12, CCDC88A, PDHA1, FASLG, KIT, BTRC, RNASEL, ZNF561, ABL1, TGFA, IGF2, HDAC6, GPD1, SREBF1, AQP4, BMPR1B, HIF1AN, STAT1, JUNB, CHD4, NEDD4L, PA2G4, KLF4, SLC11A2, NKX3-1, RERE, HIPK1, SECISBP2, ANK2, BMI1, AGO1, GABARAPL1, ERBB4, COPS5, RPL11, SND1, SMAD5, SP1, PTK2B, JAK3, BRCA1, BMAL1, MTOR, LDHB, SATB2, STAT6, WNT1, TEX261, ZEB2, DTL, NTF3, IRF5, DLL1, IRF4, PCDH9, TP53INP1, PTK2, RPS6KA4, RAD23B, PLXNB1, FURIN, SRC, YWHAG, FKBP1B, HIF1A, KLF13, ITGA11, TRIM32, ESRRA, STK40, GPNMB, CSF1, FOXC1, CARD11, CTNNB1, FGFR2, BNIP3, PTPN1, TRIM68, EXOSC2, AMOT, BCL6, CERS2, OTUD7B, PTBP3, DYRK2, RUNX3, SLIT3, RAD50, TET3, IKBKE, MEF2A, RPIA, SMAD3, RYR3, HPGD, CYLD, TAF9B, ZFP42, RAB15, ELF5, ROS1, ALK, NFATC3, BMF, CDX2, VGLL4, BMPR2, NOS3, SOCS4, TFEB, FOXG1, RAD52, PIK3CD, CTNNBIP1, HIPK3, AR, NR3C2, MAP3K5, TTF1, TRIM71, BCL2

Column: mmc5.xlsx-TotalGO-Unnamed_364
Caption: Multimedia component 5
Genes (177): FMR1, PRKD1, RPS7, CCR6, DYRK2, CREBZF, PSAP, BMF, SIX2, RAB1A, NR1I2, ACTB, AXL, RNF43, NR4A2, PCBP1, IFNB1, SMN1, NPNT, ETV1, IGF2, SERPINB5, GPD1, PIEZO1, CCNG2, ACVR1B, ZFP36, PTCH1, TGFB2, PSMD9, SLC26A3, DVL1, RAB27A, CASP3, NFYC, TNKS2, CARD10, ETS2, FGFR1, RECK, VEGFA, KLF11, NF1, SMARCD1, KCNH1, ZNF513, XRCC2, BACH1, PAK1, MYADM, IL25, CHRM1, FZD5, ESR1, MITF, ADAM9, YBX1, BRD7, AGTR1, BRCA2, PPIC, OTUB1, TCF7L1, FOXM1, BBC3, RFX6, MAP2K1, CDC25A, AR, MTOR, EYA1, ACTR2, HIVEP2, LGALS9, PBX2, IL17RB, BCL11A, ARNT, CAV1, CCN2, NET1, HDAC6, CDC7, EXOSC2, CKB, TSEN15, GSTP1, FGF7, EIF4G1, PAK4, HOXA10, PDIA3, NCOA1, RCAN1, SOCS6, PRKAR1A, GATA3, MPPED2, NCKAP1, NR2E1, KDM4A, RAX, SKI, KDM2B, TAF10, SYNCRIP, RAB14, KDM5B, PIK3C2B, RUNX3, ERCC2, DAPK3, TNFSF12, TYMS, PIK3R1, RAB13, SH2B1, CLU, TTF1, ENG, STAT5A, BIRC5, HIPK3, TNFRSF10B, RAC1, LEFTY2, CAMK2D, RICTOR, FOXC1, E2F6, MGMT, CDK2, MYB, IGFBP3, KLF4, ERN1, RET, SFPQ, ATF3, SPIN1, SIRT7, PSIP1, SOX6, FCGR2B, PDLIM7, PTK2B, RHOBTB1, ADAR, P4HB, BMPR2, CSF1, LATS2, IL10, FGFR3, IRF4, IRF7, FGFR2, SFRP2, ERBB4, NEFL, PIK3CG, WEE1, TXNIP, FASTK, PRDX6, PDGFC, CD44, RHOC, CXCR4, AGO4, SIRT6, TSPAN1, ZEB1, ACKR3, CDX2, ICOSLG, PCBP2

Column: mmc5.xlsx-TotalGO-Unnamed_365
Caption: Multimedia component 5
Genes (181): OTUD7B, SEMA4D, IRF7, CD274, FUT4, DIO1, NR1H3, SKP2, PEA15, CPEB2, BNIP2, NR0B1, FSTL1, TP73, FGF8, CCL5, CREB1, TAF10, NR5A2, TPM1, ZFPM2, MAP2K1, LRRFIP1, MAP3K14, IRF5, AR, MUC1, TGFB2, THRB, PIK3CB, FZD7, LIN28B, RNF123, TBK1, RAB5A, TGFBR1, SMAD5, MTDH, TGIF2, SKI, BCL10, PTP4A3, CASR, CLDN10, SOD2, SIX2, ACSL4, ZBTB4, UBE2I, CXCL8, ACSL1, DNMT3B, IGF2, SMN1, HOXD8, FZD5, ID1, CAMK2G, EYA1, TRIM24, INSIG1, ESR1, JAZF1, GCFC2, ZFP36, MMP3, BIRC5, SRGAP1, PPARA, SET, CAPRIN1, BCL11A, PDCD10, AXL, P4HB, ANXA2, SMARCD1, CXCL12, RPTOR, ULBP2, TRPS1, GNAI1, DYRK2, NFIB, MCL1, CACNB3, BTRC, TFEB, ERBB3, TGIF1, FGFR1, PROP1, CYP7A1, FASLG, NTF3, CAV1, FOXE1, TICAM2, FZD6, CAMK2D, ANG, SPP1, BNIP3, MT-CO2, BDNF, EDN1, PURA, CDK8, CDX2, IKBKB, MTA1, NR1I2, KDM4A, FXN, NKX3-1, DNMT1, APOA5, NPAT, KLF4, RUNX1, TRAF6, YBX1, XRCC5, HIPK3, RAX, PRDX3, GJA1, SERPINB9, SND1, MAP3K1, SNCG, ROS1, BCL2L1, SH3PXD2A, ALK, CXCL10, ERBB4, FOXM1, TNF, FGF11, MAP2K7, AKT2, PSIP1, POR, COL4A2, INPP5F, RBBP4, TRIM71, UBE2N, TCEAL1, RHOB, BACH1, PAX6, PBX1, HDAC6, TLR3, JUNB, TRADD, CENPF, PKIA, ANAPC1, EPHA2, MYLIP, COPS5, PTEN, PODXL, MACC1, HRAS, PAX3, YAP1, TNFSF11, IKBKE, IRS1, PBX2, CDKN1A, PCBP2, ZNF28, JAK2, E2F6, ITGA6, DOCK5

Column: mmc5.xlsx-TotalGO-Unnamed_366
Caption: Multimedia component 5
Genes (184): CAMK2G, ABCB1, H2AX, BCL7A, CCNL1, FOXE1, ANO1, CCL20, CTNNB1, CCN1, KLF12, SLC2A1, RAX, GRB2, RAD23B, SMAD3, PPP2R1B, S100A8, PROX1, TAF9B, BAMBI, XRCC5, NR1H4, ADCY6, AR, POU2F1, HAS2, FADD, PPM1K, TNK2, MECP2, TM6SF1, FGFR2, GLI3, PRMT5, PTK2, E2F6, BSG, TCF7, FOXC1, ANK2, ILF3, TCEAL1, GNAI1, SMURF1, FOXG1, PKP4, TOPORS, MMP3, DNMT1, NCOA3, HRAS, MMP14, YBX1, IL6, TBXT, EIF4G1, PSIP1, ID1, PRKCZ, NCOR2, BMPR1A, CSF1R, EYA1, FASN, XRCC2, CBR4, ROBO1, LZTS1, CCNA2, MT-CO2, TDG, SP7, IGF2, CCL5, ARID2, UHRF1, MMP1, SPP1, SOCS3, RB1, IMPDH1, IL34, ARF4, PTPRF, IRF4, DKK1, PTCH1, DDIT4, SMAD1, ADCY9, IGF1R, ZFP36, HPSE, TCL1A, IL13, JAK2, ATG2B, BCL2, CARHSP1, ANG, JARID2, RASA1, TAB2, SKI, EPHA2, CENPF, PCNA, TRAK1, VIM, CHEK1, SRR, PTPN14, NR0B1, PRKCH, NKX3-1, CYP7A1, ATM, TFEB, TBXA2R, MACC1, PTGS2, GNA13, MEIS1, DR1, CDK1, TAF10, TERF1, FOXO1, ERBB4, BTK, PRKAA1, WNT4, HSPA8, UBE2N, ECM1, HDAC1, PAK4, SNCA, NOD2, RET, SET, BMP7, GRB10, CASP8, HOXA1, HOMEZ, PLK1, IL25, SDCBP2, SREBF1, HOXB3, ROCK1, PLAUR, AXIN2, WNT3A, RAC1, ZNF493, HSPG2, ECHS1, GPD1, BIRC5, PIM1, AKT2, WWC1, DMD, KPNA4, EFNA3, BMP6, FOXP3, FGFR3, MET, MAP2K7, PRKACB, PBX1, LOXL2, MTOR, ILK, ATF4, SDC4, METTL3, BCL2L1, E2F5, FOXM1

Column: mmc5.xlsx-TotalGO-Unnamed_367
Caption: Multimedia component 5
Genes (182): FGFR3, RPS7, MYC, HSPA1B, RET, IDH1, ELAVL1, ARHGAP26, TRIM24, JAK1, HNRNPK, FADD, CCL7, ATG5, PTGS2, TNFSF11, CYBB, DDIT4, ETS2, NDRG2, CASP8, RELA, FGG, FUT4, SET, CCNE2, AQP4, ZFPM2, PPM1K, PLAU, MYB, CDX2, RNF2, PRKD1, FAS, CADM1, RPS6KA4, FGFR1, NR4A2, NR1I2, WWC1, BCL2, COMMD1, DMD, REST, ARPC5, TFAP2A, HSPG2, CCND3, MET, RAN, ABCC1, APAF1, CDC25A, SMAD4, FBN2, CDK3, NR1H3, VGLL4, IGF2BP2, CD44, AXIN2, COXFA4, NKX3-1, IGF1, ELMO2, MTSS1, TRIM32, BMPR1A, ITGB1, AKT2, SCAI, FUT8, DICER1, TEX261, KDM5B, MAPK8, NFIB, SFRP2, SUZ12, AXL, PPIB, HMGB1, MMP16, CREB5, GSTP1, FOXN3, NR3C2, MYLK, SEMA4D, TGM2, STAT6, NFATC3, GDNF, CHUK, KLF15, ATF4, TCF21, ELOVL1, TRAF6, RYR3, PIAS3, IRS1, TSPYL2, ADCY6, DIO1, CDK1, BID, ERCC2, NCOA1, DIRAS3, TLR4, NPAS3, IQGAP1, RAD21, CCL5, DNMT3B, ARID2, TNK2, ARIH2, CDKN2B, SOX7, MAGI2, RERE, FOXO3, NCOR2, SNAI2, GATM, MBNL2, ADAR, EYA1, ZBTB4, PIK3CG, CDKN2A, FOXP3, CD40, SOX5, NR1H4, ERN1, SPRED1, HNRNPU, MN1, ETS1, CDK8, FOXE1, FOXJ3, CIT, GNAI1, IRF5, TRIM11, PRKCZ, ECM1, LCORL, TGFBR2, PRKCH, MALT1, ZNF652, HDAC1, SMARCA4, LDHB, TAF9B, FOXC1, PTPN14, GATA3, HIF3A, WNK1, GPS1, S100A9, MUC1, HDAC9, PDGFB, PRMT5, XRCC5, BRCA1, CYP7A1, MTA2, SMAD3, FGB, LGR4, RHOA, RAB18, PCBP2

Column: mmc5.xlsx-TotalGO-Unnamed_368
Caption: Multimedia component 5
Genes (184): GRB10, ELOVL1, TNF, IARS1, SMAD4, ZNF254, TDG, INSIG1, LCORL, QKI, GADD45A, PTGS2, ILK, PA2G4, ACKR3, TCEAL1, AKT2, MGMT, EN2, MMP14, GPNMB, TLE4, BMPR1B, BCAR1, MTA1, HDAC8, JPH2, HDAC6, CARD11, ABCA1, KDM3A, MYB, PPM1K, LZTS1, TBXA2R, HOXB3, RAD52, ZFPM2, COL4A2, RUNX1, RELA, COPS5, MN1, JMY, GRB2, TIAM1, CRKL, HNRNPA3, DNMT1, PAM, RAB27A, CXCL12, TOPORS, IGF1, CASP8, SOX7, POLR1H, LAMP1, AKT1, EGLN1, NTRK2, PRKCB, GATA3, NR1I2, E2F1, NFIB, FMR1, FANCA, TGFBR2, NKD1, FGFR2, BRCA1, GFRA3, PSMG1, ASZ1, RASAL2, GDNF, JAK1, HMGA2, SP1, FOXO1, XRCC5, NR4A3, NRP2, UBE2I, REST, CAMK2D, SHC1, MAGEA2, RAB15, ZNF513, TP73, MMP9, AGTR1, TSPYL2, ZEB2, ATF6, CDK19, RPIA, HDAC2, NR1H4, BCL6, CPEB1, MYC, NCSTN, SIVA1, ENG, BCL2L11, MAP3K1, FAS, TNFSF13, RHO, NRF1, CAMK2G, NFYC, PLK1, DCUN1D2, DVL1, CLOCK, ZNF561, NR5A2, TRPS1, FGG, FOXC1, ETV1, MEF2C, HIF1AN, TNFSF11, TAF9B, HNRNPA1, SOX2, BASP1, PROX1, TBK1, TRIM68, IL6R, HOXA9, IL13, CDC27, CCDC88A, MEN1, PIK3R1, IGF2BP1, CAV1, ANG, RAD50, PDCD10, FOXO4, IL6, LOXL2, NPTX1, IRF4, CCND3, ATG4A, SIAH1, NF1, CYBB, PLXNB1, HNRNPK, MET, HOXA1, EI24, TCF7, UHRF1, BIRC5, DMD, ERCC2, ARHGEF2, PTPN2, CD44, ATG5, SMAD1, PRDM1, SYK, POSTN, SLC34A2, TICAM2, STAT1, CUL5, RNASEL, MALT1, MAP3K5, SKP2, E2F6

Column: mmc5.xlsx-TotalGO-Unnamed_369
Caption: Multimedia component 5
Genes (180): TNFSF13, PBX2, SKI, CARD10, ANG, PKN2, RAB5A, ILF2, ABL2, ACSL4, DAPK1, TRIM8, TAB2, ESR1, PRKCB, PTGER4, MN1, TNF, HIF1A, ARID2, RELA, EIF4G1, DMD, WEE1, BMI1, TRAF6, CRTC1, CKB, PTK2B, TOPORS, CCR6, RAC1, COMMD1, ATF4, ZEB1, PDGFB, FHIT, MAP4K4, CCN2, MYB, BCL6, UHRF1, FGFR2, ARHGAP12, ABL1, MEN1, ROS1, BMAL1, PRKD1, TLE4, SH3GL2, BACE1, PICALM, MAP3K5, GRB10, ETS1, NOTCH1, HMGB2, BMP2, HIVEP2, HOXA10, ATAD2, PAX3, E2F5, SOCS1, CASP8AP2, SOCS3, AKT2, ERBB4, MATR3, HSPA1B, BSG, ZEB2, EPHA5, TPM1, PCGF2, MGMT, CXCR2, FOXN3, KSR1, EIF3A, DTL, ING4, PTPN2, TFAP2A, BCL11A, ITGB3, CHD4, CDK8, SLC22A3, ETS2, SET, COPS6, GPS1, MAP3K7, IKBKB, ARNT, DVL1, IRS2, UCP2, RASA1, GATA3, IL12A, FADD, NEO1, S1PR1, LDLR, MEF2A, NCOR1, SGPL1, MYL9, CDX2, ERCC2, WT1, DLL1, SRR, SRC, TXNIP, DEFB1, ADAM9, NFIB, OXTR, TFEB, FGF7, BCL2L11, ATR, MYD88, XIAP, NOD2, STAT6, AGO1, VLDLR, SECISBP2, CDKN2A, BASP1, LCORL, LIMK1, MALT1, OLR1, ATG5, GPD1, TRIM24, PRKCE, KRCC1, ENG, LHCGR, UBE2I, APP, POSTN, PRKAR1A, CYP19A1, SMAD5, ILK, BMP7, MYC, TP53INP1, FOXO3, MYLIP, FASLG, CXCR6, SERPINB5, PIK3CG, IRF4, CCN1, NR3C2, TRAPPC2, SIRT6, ZFP42, PPP1CC, MMP14, RAD51, BTG2, IL10, NCAM1, RXRA, GDF5, TET3, PIAS3, SATB1, TGM2

Column: mmc5.xlsx-TotalGO-Unnamed_370
Caption: Multimedia component 5
Genes (179): ULK1, SPRED2, HDAC2, IFNGR1, BMI1, JUNB, ERN1, PBX1, WNT7A, ANG, EPHA5, GATM, AIP, ESR2, IRF4, PDHA1, FGFR3, CXCR4, DAPK1, CXCR2, FOS, MAP3K5, MEF2C, KLF13, TSPAN14, SCAI, ZNF513, FOXE1, BNIP2, JAZF1, AGO4, EZH2, ITCH, ATR, HMGA1, STMN1, GREM1, RAB11FIP1, ZNF493, MAP2K3, DYRK2, DAPK3, MAP4K4, CCN2, ATF4, GRM4, CDX2, CDK8, ITGA6, CNR1, CEBPB, GATA3, CLOCK, FKBP1B, ANK2, NKX3-1, LZTS1, PIK3CG, NOB1, IRF2, SFPQ, PRKAR1A, SELE, ROBO1, TGFB2, NOS3, KDM2B, STAT5A, IRF7, SREBF1, WASF3, EIF3A, MAP2K1, BMAL1, PIM3, FUT8, NCOA1, TRIM8, QKI, TNF, LIN28B, SPIN1, TGM2, LRRFIP1, COL4A2, RAB23, TET1, MTDH, ARHGAP26, RAD50, PDGFB, POMC, TRIM24, HK2, HDAC6, BRCA2, HIPK3, SLC26A3, STAT1, BRCA1, GLI3, TRIM71, DEDD, NFATC3, SOX7, HOXA9, PROS1, SNAI2, SPRY3, EGLN1, RBL1, ATG7, DVL1, TCF7, INPP5F, MAP3K1, ZEB2, ARNT, TBK1, OTUD7B, AGO1, MECP2, RXRA, BCL6, LOXL2, PDIA3, IGF2BP2, KSR1, PRKACB, TAF10, RHOA, MAD2L1, GCFC2, MCM3, TRAF6, ATG16L1, REL, PICALM, NCAM1, BRAP, FCGR2B, PTGS2, SECISBP2, TERT, ANP32A, ARL6IP5, MEN1, SLC1A2, CDKN1C, FOXG1, NFAT5, UCP2, GNAI1, ALOX5, RPS6KA4, EDN1, CPEB3, S100A8, CAMK2D, SDC4, ZIC3, EPHA2, KDM5B, S1PR1, KDM4A, CALCR, CDKN1A, PSMD9, PDCD10, FASLG, AXL, XRCC5, DEK, SIRT6, DPYSL2, PRKCB, EGFR, JUN, HNF4A

Column: mmc5.xlsx-TotalGO-Unnamed_371
Caption: Multimedia component 5
Genes (179): SMAD1, CASP8, G3BP2, MEF2C, LCORL, ERBB4, IRF5, TLR7, ITGB1, RHOC, SNCA, PIAS3, CCNA2, BMAL1, SIAH1, AQP4, CIT, MTOR, MAP3K1, FUT8, BCL2, S1PR1, TCL1A, TBC1D9, AGTR1, GFRA3, KDM2B, PIK3CG, TGFBR2, SMARCA4, RUNX1, RNASEL, FRZB, LGR4, E2F6, TERT, RNF43, POR, TRAF6, SH3PXD2A, ZEB1, CUL2, TGIF2, JMY, MGMT, FMOD, MTDH, CCN1, ESR1, ERCC2, ARID1A, AMFR, PRDX3, CAV1, IER2, ZFYVE9, SOCS3, FOXC1, DAXX, SRSF11, BRCA2, FZD6, CEBPB, TLR4, XRCC5, CPEB2, DVL1, BMPR1B, E2F2, ITGA6, IL12A, TXNIP, RAB12, TSPYL2, PLAU, CREB1, CARD11, PAX3, HDAC9, RXRA, MASTL, ATF4, JAK2, NR5A2, FOSL1, ETS1, IFI27, GNAI2, NEO1, PDCD10, NTF3, S100A9, SIRT6, KLF12, CDX2, STK4, KLF13, HELLS, PCBP1, NEFL, POU2F1, SYNCRIP, ZFP36, RELA, YWHAG, PCK1, GPD1, IL6, TDG, IGF1R, DLL1, ALK, BACE1, SATB2, JAK1, RAB1A, ATR, CENPF, BID, COL3A1, EPHA5, CDC25A, THRB, HDAC6, SELE, HDGF, MMP3, SHC1, CCN2, NRAS, XRCC2, CTNNB1, CDK16, EDN1, MAP2K1, BCL2L1, WNT3A, MEN1, PTHLH, HOXB3, FBXO8, SSRP1, CDH2, BGLAP, CIAPIN1, PTPN1, BIRC5, NLK, GPR137B, ANXA2, HDAC1, TP53INP1, PDCD4, MAP3K7, TOPORS, CTHRC1, BRCA1, STAT1, TRADD, HPGD, ACVR1B, ID1, ESR2, HMGB1, HNRNPD, GSK3B, LIMK1, TRIM24, ROCK1, TAF9B, IRF7, VEGFA, TNFSF13B, ACSL4, MTAP, AGO4, NF1, BRD7, SRC

Column: mmc5.xlsx-TotalGO-Unnamed_372
Caption: Multimedia component 5
Genes (177): NEFL, ID1, BBC3, EYA1, STAT5A, NRF1, SIX2, TNIP2, BRMS1, XRCC2, HPSE, CDKN2A, MAP2K7, FOSL1, ADAM9, IARS1, SNCA, NTRK3, CTBP1, BCL7A, MAP3K12, HOXB3, TRIM8, GATA6, RAB1B, GRB2, PAK1, RAC1, NFIB, PIAS3, ATF3, PRKG1, CACNB2, CTNNBIP1, WT1, POSTN, RBBP4, DLL1, STIM1, KMT5A, SH3GL2, LOXL2, PDGFB, HOMEZ, FEN1, TRAF7, MAGI2, POR, PLXNB1, IL34, FANCA, PROS1, TCF21, DAPK3, PTGS2, VIM, MAGEA3, TCF4, SOX6, DKK1, PROX1, DRD1, INHBB, TPM1, MAP2K1, DNMT1, ERN1, TNFSF13, TRIM24, CYP7A1, MDM4, MAP3K14, AXIN2, FAF1, FZD7, CCND3, HIF3A, JPH2, IL17A, NR0B1, CRTC1, FASLG, EFNA3, GNAI3, ZNF561, BUB1, PPARG, TMEM92, NR1H3, FOXP1, FGFR3, TIA1, ATF4, ANGPTL4, CCL20, CHEK1, CARD11, PTK2B, PPIB, ESR2, MTOR, HSF2, NOD2, ERCC2, METTL3, SIRT6, CDKN1A, GATA3, E2F1, CASR, CD226, WWC1, DICER1, ROCK1, FOXP3, GRIA2, MAFB, CAMK2D, MTDH, ZEB1, SUFU, NLK, IL10, RFX6, CREB1, SFPQ, ARID2, EGFR, DAB2, ANG, FGG, TNFAIP3, ONECUT2, RAB12, HUWE1, HNRNPD, FGA, NABP1, PTPRF, TRIM11, STK11, SKP2, HMGA1, GCFC2, HTR2C, NET1, CXCL10, CDK8, ADAMTS6, XRCC5, POLD1, RERE, TGFB2, YAP1, LRRFIP1, IQGAP1, JUNB, CD1C, NRAS, CEBPB, NCOA1, RAB14, PTPN11, MSC, JARID2, PTEN, ZNF652, GADD45A, ECM1, TDG, FUT8, TFEB, SCAI, NPNT, FOXO3, BMPR2, PRKCD

Column: mmc5.xlsx-TotalGO-Unnamed_373
Caption: Multimedia component 5
Genes (180): NKD1, PAX6, TP73, IL17A, MEN1, AKT2, CUL5, CYP7B1, EFNA3, WASF3, PAX3, PICALM, SUFU, PIK3C2B, GREM1, SH2B1, FLOT1, SPRED1, THRB, TP53INP1, CENPF, SATB2, HNRNPK, STK40, SNCA, BDNF, CCL5, CDX2, EPSTI1, HPSE, IL6R, BCAR1, SH3GL2, LZTS1, TGFBR2, PIAS3, NR1H4, RAB11FIP2, NCOA1, NPC1, SECISBP2, NPAT, BRCA1, TRIM32, PDGFC, RXRA, DAB2, ATG5, NOD2, PLK1, BTRC, FOXP3, SMN1, ETS1, CEMIP, IFNGR1, FZD3, KLF13, ASZ1, SMAD4, FLOT2, UPF2, RELA, DNAJA4, TREM2, CPEB1, SLC11A2, KLF12, PAPPA, SMARCD1, POLE3, TRAF7, IGF2, TAF9B, CLTC, CSF1R, HIPK1, CUL2, TLR3, KLF4, WWP1, LLGL1, RYR3, BTK, LCOR, CD44, TNF, IGF1, MTDH, TOPORS, MTOR, DLC1, MUC1, HDAC1, CDKN1A, SLC26A3, ATF6, PCBP1, EPHA2, COL3A1, ESR2, PGR, BMPR1A, SETD2, STAT1, MAP3K5, KMT5A, HMGCR, FADD, PKNOX1, SMURF1, TAP1, FASN, FGG, GSTP1, PRKDC, CTHRC1, BIRC5, RERE, PCBP2, ZNF83, CLDN1, RASA1, EDN1, SOD2, CARD10, DOCK1, CCDC88A, RNF2, SOCS6, PTK2, MAP3K14, RARB, HDAC8, DMD, ADAR, PDE4B, KDM5B, PPM1D, TNFSF11, TCF12, JAK2, TRIM68, DKK1, HUWE1, CREB5, TWF1, ARNT, GNAI1, PCNA, BUB1, ZNF493, KBTBD2, COPS5, LIN28B, PTPRD, ARID1A, HIPK3, CASR, SOX6, BNIP3L, PTPN9, TRADD, ARF4, FHIT, IL6, CDK16, PTPRF, BCL2L11, RASGRP1, ERCC2, SLIT3, MAP2K3, MYD88, MEF2C, ESR1, GPC3, PBX3, IRF7, PRKG1

Column: mmc5.xlsx-TotalGO-Unnamed_374
Caption: Multimedia component 5
Genes (179): LIMK1, NFIA, AMD1, ACSL1, NF1, PTP4A3, CD274, FOXO3, ABCA1, CXCR4, L1CAM, DR1, CACNB3, SPP1, SIX2, IMPA1, ARF4, MAP3K5, RNASEL, TTK, CTNND1, ILF2, PLS1, XRCC5, ETS1, SHC1, ATG16L1, FBN1, PSAP, AXIN2, CIAPIN1, FOXO4, WT1, BMAL1, TNF, TFRC, ONECUT2, TLR4, BNIP3, HNRNPA1, ROBO1, CDKN1A, NRF1, IRF2, IMPDH2, TP53INP1, GIT1, ILF3, MAP2K1, APAF1, CYP7B1, CASP8AP2, NCOR1, ANP32A, NPNT, BCL11A, BTK, PRKAA1, ESRRA, KBTBD2, ROCK1, PRKAR1A, FGB, HNF4G, MYO10, UHRF1, G3BP2, CTNNB1, HTR2C, HMGA2, NFATC3, CASP8, RELA, KIT, UBQLN1, PICALM, SNCA, SDC1, ZNF652, SOX7, HAS2, RET, UBE2C, CCDC88A, MAGEA2, PTGER4, TRADD, PTPN9, MAP3K9, IRS1, DNAJB11, HIF3A, IMPDH1, SATB1, TP53, MSC, KLF6, CCN2, LSP1, HNRNPK, PAX3, CDC14A, ZEB1, JAK1, CXCL10, SELE, FCGR2B, MMP16, ITGB3, FOXQ1, CCR6, TNFRSF10B, ULBP2, IL18, SPIN1, RFX6, PRKDC, ENG, TLE4, ILK, TNIP2, MEN1, NR5A2, DNMT1, ATM, MEF2A, RAB5B, RBBP4, PRP4K, RERE, SKI, JAK3, PTK2, POU2F1, CD40, FBXO31, ATF3, SMN1, COPS5, CEP83, MAOA, HIF1AN, LGALS9, LCORL, APP, BNIP3L, CAMK2G, MITF, PTCH1, KREMEN2, PPARA, EIF3A, MYB, NR1H3, NAIP, NTRK3, SCAI, BMPR1B, SPHK1, GATA3, IL6R, SRC, LRRFIP1, FGFR1, MAP2K7, DRD1, PSIP1, PTPN14, VEGFA, HRAS, INTS6, STAT6, RASSF2, SMURF1, BRD7, JARID2, CYP7A1, ARHGAP26, S100B

Column: mmc5.xlsx-TotalGO-Unnamed_375
Caption: Multimedia component 5
Genes (178): ETS2, IGF1, RUNX3, ESRRA, TACC1, NKX3-1, CARD10, PRKCD, AKT2, DYRK2, IMPDH2, ERBIN, FAS, SCAI, CSNK1A1, PSIP1, FKBP1B, ATF6, EPHA2, BRCA1, ARF4, SIX2, KLF11, MN1, MAPK7, CCDC88A, ATG7, DUSP2, PROS1, HDAC8, MAP4K4, DEDD, TFAP2A, CBX4, MEN1, BCL2L11, SIAH1, MAPK9, HDAC2, DPYD, CASP8AP2, JARID2, ETV1, PAM, ETS1, YAP1, TCL1A, SLC11A2, ZEB2, NR4A2, THRB, CDC14A, CUL5, ROS1, NDRG2, RAD50, CDK1, MTA2, CTNNB1, ADAM12, CAV1, PDE4B, PTGS2, BMPR2, SMAD3, TIAM1, ILF2, QKI, TAB2, BRD7, DLC1, RERE, STAT5A, SIRT6, BMI1, XIAP, FSTL1, JAK2, TDG, TGFBR1, DAXX, BCL11A, HMGA1, VLDLR, AKT1, MEF2C, TFAM, MEF2A, TRIM71, PLXNB1, MMP9, IRAK1, GPD1, IL12A, SELE, CRIM1, BMPR1B, NOB1, HDAC9, PTK2B, SMAD4, ISCU, TET1, FADD, HIF1A, BAX, PAX3, CAPRIN1, FOXO1, GRB2, CYLD, PPP1R10, PRMT5, IL6, XRCC5, GFRA3, MYLK, CDH5, INPP5F, IGF2, PDIA3, SH2B1, ATF3, HIVEP2, TRIM32, ZNF493, CDC40, FZD6, FASN, MGMT, MYC, TAF10, MAP3K12, NR3C2, TBXT, KRCC1, PTCH1, AURKB, SDCBP2, RARB, BMAL1, SPHK1, CISH, CREB1, AXIN2, CARM1, BTK, TP73, DOCK5, RBBP4, TRIM68, PIK3CG, MAP3K1, PROX1, MTOR, MAPK8, KLK6, FURIN, NCOA1, ARHGAP12, WNT7A, MT-CO2, G3BP2, PRKG1, ANG, RXRA, EIF4G1, ESR1, MAP3K7, FMR1, BCL2, RHOA, HDAC1, GREM1, ID1, DRD1, DAPK1, BCL2L1
